Source: Rummagene, which extracts columns of genes from supplementary tables. Genes are given as human symbols even where the study used another organism, and not in the table's order.

Genes (20): ZDHHC23, MELK, SOCS3, TRIB2, USP9X, ZEB2, TMBIM1, FYN, PRMT5, EPHB4, HES1, ZDHHC18, YAP1, LAPTM5, PDCD10, TRIM8, DTX1, TRRAP, CD40, STAT3
Column: OncolRes-33-70031.nxml-Table_A2-Gene

Genes (23): COL5A3, COL5A1, ITGB1, TIMP1, ITGA5, COL27A1, HAS1, WNT9B, FBLN2, NCAN, ITGA3, LAMB1, LAMC1, LAMA1, FBLN1, TIMP2, COL1A2, TUBB6, LAMB2, HAS2, TGFB1, MMP9, MMP2
Column: OncolRes-33-70031.nxml-Table_A3-Gene

Genes (11): CD40, LAPTM5, TAP2, NGFR, SOCS3, B2M, TAP1, LINGO1, STAT3, IL6, WIF1
Column: OncolRes-33-70031.nxml-Table_A4-Gene

Genes (8): PAK3, HAS2, SLC7A11, MAP3K1, PIK3CD, TRIB2, WNT9B, HAS1
Column: OncolRes-33-70031.nxml-Table_A5-Gene

Genes (6): SOX2, TRRAP, TRIM8, SH3GL2, USP9X, PRMT5
Column: OncolRes-33-70031.nxml-Table_A6-Gene

Genes (30): NCAN, LAPTM5, COL27A1, WIF1, WNT9B, TRIM8, DTX1, TUBB6, NDRG2, SH3GL2, USP9X, MMP9, IGFBP3, MMP14, CD40, TGFB1, PDCD10, YAP1, B2M, HES1, PLEK2, VEGFA, PAK3, SOX2, PIK3CD, SPMIP4, FYN, STAT3, OLIG2, AGR2
Column: OncolRes-33-70031.nxml-Table_A7-Gene_symbol

Paper: PMC12573197
